Paper: PMC7378245
Source: Rummagene, which extracts columns of genes from supplementary tables. Genes are given as human symbols even where the study used another organism, and not in the table's order.

Column: 41467_2020_17452_MOESM4_ESM.xlsx-Sheet1-Unnamed_1
Caption: repertoire of 99 FAM50A interactors with a SAINT probability cutoff value >0.7 (Supplementary Data **1**)  Supplementary Data 1
Genes (99): PLRG1, RPLP1, RPS13, RPL5, RPL28, RRBP1, YBX3, GTPBP4, PRPF8, H1-0, RPL10A, RPLP0, SNRNP40, HNRNPA0, MYH9, RPS2, DDX21, DDX1, HSPA4, IGF2BP3, HSPH1, IARS1, RPL15, AIMP1, C9orf78, FBL, RPL14, XRCC6, RFC3, PABPC1, UPF1, PABPC3, RPL27, RARS1, TSLIG3A, HNRNPM, NOL6, RPL6, RPS12, RPL21, DIMT1, EMD, RPS3A, FAM50B, EPRS1, RPL7A, H1-10, RFC5, RPL4, ILF2, NUCLEOLIN, DHX9, RRP1B, NAT10, SMU1, HSD17B4, BCAS2, CKAP4, BRIX1, CDC5L, STAU1, DARS1, LARP1, RPL32, MYBBP1A, RPS8, RPL34, PRPF19, RPL12, DNAJA1, KARS1, PRKDC, RPL35A, DHX30, SNRNP200, RPL19, RPL18A, RPL13A, RPLP2, BMP2K, RPL8, RPL18, RPL36, NOP58, FAM50A, PRPF6, RPL3, RPL7, CENPV, IGF2BP1, ZC3HAV1, KHSRP, COIL, MOV10, RPL23A, EFTUD2, RSL1D1, RPSA, EIF4G1
